Gene lists read by software from the paper's tables and supplementary files (Rummagene). Names were converted to human gene symbols, whatever the organism studied; row order is not kept.

Genes (20): BIRC3 CSF2 CXCL1 CXCL2 CXCL3 CXCL8 CYP1A1 IL11 IL6 JUNB LTB NFKBIA NFKBIE NR4A1 NUAK2 PDGFB RELB TNFAIP3 TRAF1 ZC3H12A
Column: v1.xml-Table_1-3H_vs_0H

Genes (23): BACH2 BIRC3 CNGA1 CSF3 CTSW CXCL1 CXCL11 EGF GBP4 GPRC5B ICAM1 KYNU NGFR NR3C2 PDE4B PDK4 PECAM1 SSTR2 TNFRSF9 TNFSF15 TRAF1 UNC13A VCAM1
Column: v1.xml-Table_1-Unnamed_2

Paper: PMC12049148
